Source: Rummagene, which extracts columns of genes from supplementary tables. Genes are given as human symbols even where the study used another organism, and not in the table's order.

Genes (6): AFP, ALB, CYP1A2, CYP3A4, GAPDH, KRT19
Column: szad076.nxml-Table_1-Gene

Paper: PMC10872693
